Paper: PMC12434655
Gene lists read by software from the paper's tables and supplementary files (Rummagene). Names were converted to human gene symbols, whatever the organism studied; row order is not kept.

Column: MABI-25-70003-s002.docx-3-Atom_2; MABI-25-70003-s002.docx-4-Atom_2
Genes (9): SUPT20H, C4A, C12orf57, C7, C6, C2, C9, C5, C3

Column: MABI-25-70003-s002.docx-4-Atom_3
Genes (8): C12orf57, BBS9, C6, C5, C4A, C9, C7, C3

Column: MABI-25-70003-s002.docx-5-Atom_1
Genes (6): C6, C5, C2, C4A, C7, C3

Column: MABI-25-70003-s002.docx-5-Atom_2
Genes (6): C5, C12orf57, C3, C7, C4A, C2

Column: MABI-25-70003-s002.docx-5-Atom_3
Genes (7): C3, C6, C9, C7, C5, C4A, C2

Column: MABI-25-70003-s002.docx-5-Atom_4
Genes (8): C7, SUPT20H, C9, TBL1XR1, C3, C6, C4A, C5
